Gene lists read by software from the paper's tables and supplementary files (Rummagene). Names were converted to human gene symbols, whatever the organism studied; row order is not kept.

Genes (11): MAP2K2, ACTN2, RBM20, TNNI3, VCL, CASQ2, DES, LAMA4, LAMP2, PTPN12, TTN
Column: 12859_2020_3926_MOESM1_ESM.docx-2-gene
Caption: a clinical application, we conducted a systematic comparison of three variant calling methods using NA**1**  Additional file 1: Analysis of variants related to ICCs

Paper: PMC7791862
